Gene lists read by software from the paper's tables and supplementary files (Rummagene). Names were converted to human gene symbols, whatever the organism studied; row order is not kept.

Genes (48): AFDN, ARHGAP26, ATAD2, BARD1, CAMTA1, CCDC186, CHAF1A, CNPPD1, CYP3A5, DDX46, DENND1B, DLC1, FDX1, FNBP4, FRZB, FYB1, HDAC4, HDLBP, ITGBL1, LAMP2, LOXL2, MAPRE3, MAPT, MBD5, MDM2, MTO1, NDE1, NSMAF, OBSL1, PPP2R5E, PRSS23, PSME3IP1, RBM6, RNF34, RPS6KA6, SCARB2, SH3GLB2, SNTB2, SOX1, STAMBP, SYNJ1, TDO2, TGFBRAP1, TMCC1, TNFRSF10D, TPGS2, TRMT13, YY1
Column: 41598_2022_11143_MOESM2_ESM.xlsx-Sheet3-MAP3K13
Caption: and the pathways used for the network-level analysis were supplied in the Supplementary Table **S1**  Supplementary Table S1

Paper: PMC9065671 (part 4 of 4)
